Source: Rummagene, which extracts columns of genes from supplementary tables. Genes are given as human symbols even where the study used another organism, and not in the table's order.

Genes (33): MIF S100A9 CPA3 FTL C1QB PSAP SSR4 APOC1 S100A8 SAT1 SFTA2 CSTB SLPI SFTPB FTH1 JCHAIN CAPS RGS2 TPSB2 MGST1 CTSS HLA-DRA SCGB3A1 C1QA AIF1 SFTPC CYB5A MZB1 HSBP1 PRDX5 TYROBP LYZ WFDC2
Column: 41467_2026_78188_MOESM1_ESM.pdf-0-TPPP3

Genes (26): ELF4 SMAD2 ETV5 HEY2 BRCA1 PAX7 SREBF2 EOMES LMX1B MZF1 DMTF1 MYB HOXB7 TGFB1I1 NKX2-1 BHLHA15 NFIL3 NRF1 SMAD7 RARA SP7 CIITA ZNF384 IKZF1 IRF2 PITX1
Column: 41467_2026_78188_MOESM1_ESM.pdf-11-Unnamed_1

Genes (29): CIITA BHLHA15 ZNF384 SMAD3 ETV5 HOXB7 HEY2 SMAD7 PAX7 SP7 NRF1 SMAD2 MYB IRF2 SREBF2 MZF1 DMTF1 ZEB2 ELF4 EOMES LMX1B NFIL3 TGFB1I1 FOSB PITX1 BRCA1 NKX2-1 RARA IKZF1
Column: 41467_2026_78188_MOESM1_ESM.pdf-16-Transcription_factor; 41467_2026_78188_MOESM1_ESM.pdf-17-Unnamed_0

Paper: PMC13672299
